Paper: PMC8024648
Gene lists read by software from the paper's tables and supplementary files (Rummagene). Names were converted to human gene symbols, whatever the organism studied; row order is not kept.

Column: fneur-12-600050.nxml--Sodium_channel_gene
Caption: atrial fibrillation (type 10) (17), brugada syndrome (type 1) (18), and cardiac death (19) (**Table 2**)  Other pathologies associated with sodium channelsSCN1ASCN2ASCN4ASCN5ASCN8ASCN9A
Genes (5): SCN1A, SCN1B, SCN2A, SCN3A, SCN8A

Column: fneur-12-600050.nxml--Genes
Caption: atrial fibrillation (type 10) (17), brugada syndrome (type 1) (18), and cardiac death (19) (**Table 2**)  Other pathologies associated with sodium channelsSCN1ASCN2ASCN4ASCN5ASCN8ASCN9A
Genes (6): SCN1A, SCN2A, SCN4A, SCN5A, SCN8A, SCN9A
